Source: Rummagene, which extracts columns of genes from supplementary tables. Genes are given as human symbols even where the study used another organism, and not in the table's order.

Genes (6): LILRB4, KISS1, FCGR1A, GAPDH, SOX17, VIM
Column: pone.0097818.s006.docx-0-Table_S2_Sequences_of_primers_employed_in_this_study
Caption: using a Kapa SYBR Fast qPCR Kit (Kapa Biosystems, Woburn, MA) with gene-specific primers (**Table S2**)  Sequences of primers employed in this study.(DOCX)  Click here for additional data file

Paper: PMC4026530
